Paper: PMC4009381
Gene lists read by software from the paper's tables and supplementary files (Rummagene). Names were converted to human gene symbols, whatever the organism studied; row order is not kept.

Column: v1.xml-Table_1-Symbol
Genes (10): CRABP1, RBP1, PMP2, FABP6, FABP1, FABP5, FABP2, FABP7, FABP3, FABP4
